Paper: PMC12228762
Source: Rummagene, which extracts columns of genes from supplementary tables. Genes are given as human symbols even where the study used another organism, and not in the table's order.

Column: 41598_2025_10456_MOESM7_ESM.xlsx-Sheet1-gene
Genes (212): AARS1 AARS2 ACAD9 ACADM ACAT1 AGK AIFM1 ALDH6A1 ATP5F1A ATP5F1E ATP5PO ATPAF2 BCS1L BOLA3 CA5A CARS2 CHCHD10 CLPB COA8 COQ4 COQ8A COQ9 COX10 COX11 COX14 COX15 COX20 COX4I1 COX5A COX6A2 COX6B1 COX8A CPT2 CRAT CYC1 CYP27A1 DARS2 DGUOK DLD DNAJC19 DNM1L EARS2 ECHS1 ELAC2 ETHE1 FARS2 FASTKD2 FBXL4 FDX2 FH FOXRED1 G6PC1 GATB GFM1 GFM2 GK GLRX5 GOT2 GTPBP3 GYS2 HADHA HADHB HAGH HIBCH HIF1A HMGCL HMGCS2 HMOX1 HSD17B10 HSPD1 HTRA2 IBA57 ISCU KARS1 KIF23 LARS1 LARS2 LDHA LDHAL6A LDHAL6B LDHB LDHC LDHD LETM1 LIAS LIPT1 LIPT2 LONP1 LRPPRC LYRM4 LYRM7 MDH2 MPC1 MPV17 MRPL12 MRPL3 MRPL39 MRPL44 MRPS14 MRPS16 MRPS22 MRPS34 MRPS7 MTFMT MTO1 MTRFR MYC NARS2 NDUFA1 NDUFA10 NDUFA11 NDUFA12 NDUFA13 NDUFA6 NDUFA8 NDUFA9 NDUFAF1 NDUFAF3 NDUFAF4 NDUFAF5 NDUFAF6 NDUFB3 NDUFB8 NDUFB9 NDUFC2 NDUFS1 NDUFS2 NDUFS3 NDUFS4 NDUFS6 NDUFS7 NDUFS8 NDUFV1 NDUFV2 NFS1 NFU1 NSUN3 NUBPL OGDH OPA1 PARK7 PC PDHA1 PDHB PDHX PDP1 PDSS1 PDSS2 PET100 PET117 PFKM PMPCB PNKD PNPT1 POLG POLG2 PRORP PUS1 RARS2 RMND1 RRM2B SARS2 SCO1 SCO2 SDHA SDHB SDHD SERAC1 SFXN4 SLC16A1 SLC16A3 SLC16A7 SLC16A8 SLC25A12 SLC25A13 SLC25A19 SLC25A3 SLC25A4 SLC2A1 SLC5A12 SLC5A8 SOD1 SUCLA2 SUCLG1 SURF1 TARS2 TEFM TIMM22 TIMM50 TK2 TMEM126B TMEM70 TP53 TPK1 TRMT10C TRMT5 TRMU TSFM TUFM TWNK TXN2 TYMP UQCC2 UQCC3 UQCRB UQCRC2 UQCRFS1 UQCRQ VARS2 WARS2 YARS1 YARS2

Column: 41598_2025_10456_MOESM8_ESM.xlsx-Sheet1-Unnamed_0
Genes (13): COX5A DGUOK DNM1L GFM1 HSPD1 KIF23 LYRM4 PDP1 SLC16A7 SLC25A13 TEFM TIMM50 TRMT5
